Paper: PMC9289541 (part 2 of 2)
Source: Rummagene, which extracts columns of genes from supplementary tables. Genes are given as human symbols even where the study used another organism, and not in the table's order.

Column: Table_5.xlsx-P4_up-feature
Caption: further converged into 4 different programs ( Figure 3B ; Supplementary Figure S2F , **Supplementary Table 5**)  Click here for additional data file
Genes (1811): AACS ABCA12 ABHD11 ABHD14B ABHD5 ABLIM1 ABR ABRACL ACAA1 ACAD9 ACADS ACE2 ACKR2 ACKR4 ACP7 ACSBG1 ACSL3 ACSM1 ACSM3 ACSS1 ACTR1B ADA2 ADAM15 ADAM19 ADAM9 ADAMTS15 ADD3 ADGRE3 ADGRF1 ADGRF4 ADGRG2 ADI1 ADSS1 ADTRP AEBP2 AFDN AFTPH AGMAT AGPAT2 AGPAT5 AGR2 AGTRAP AHNAK AHNAK2 AIFM3 AIG1 AIM2 AIMP1 AJM1 AK2 AK4 AKAP13 AKAP19 AKR1B10 AKR1B15 ALAD ALAS1 ALDH1A3 ALDH1L1 ALDH2 ALDH3B2 ALDOA ALKAL2 ALKBH7 AMER1 AMN AMOT ANAPC5 ANGPTL4 ANK3 ANKRD22 ANKRD35 ANKRD36C ANKRD9 ANO6 ANPEP ANTKMT ANXA1 ANXA2 ANXA5 ANXA8 ANXA8L1 AP1AR AP1G2 AP2A2 APCDD1L APOC1 APOE APOL1 APOL6 APRT AQP5 ARAP2 AREG ARF6 ARFGAP3 ARFGEF3 ARGLU1 ARHGAP24 ARHGAP27 ARHGAP28 ARHGAP32 ARHGAP8 ARHGDIB ARHGEF10L ARHGEF12 ARHGEF9 ARID5B ARL6IP5 ARL8B ARMCX3 ARMCX6 ARPC1B ARPC3 ARRB1 ARRDC1 ARRDC2 ARRDC3 ARRDC4 ASB9 ASPH ASPHD1 ATAD3C ATF3 ATF4 ATF7 ATL2 ATOSA ATOX1 ATP11A ATP1A1 ATP1B1 ATP5F1B ATP5F1C ATP5F1D ATP5F1E ATP5MC2 ATP5ME ATP5MG ATP5PB ATP6V0A4 ATP6V1A ATP6V1C2 ATP6V1G1 ATP8B1 AUH AWAT2 AZGP1 B2M B3GALT5 B3GNT3 B3GNT5 B4GALT1 BAALC BACH1 BAG1 BAIAP2 BAIAP2L1 BARX2 BATF BAZ1A BAZ2B BBC3 BBLN BBOX1 BCL2L10 BCL2L11 BCL9L BFSP1 BHLHE41 BICDL2 BID BIRC3 BLACAT1 BLNK BLOC1S2 BMAL2 BMP3 BNIPL BOK BRK1 BSPRY BST2 BTBD8 BTC BTF3 BTG1 BTG2 BTN3A2 C16orf89 C17orf58 C19orf33 C1QBP C1orf115 C1orf116 C1orf210 C1orf53 C2CD4B C2CD4D C4orf33 C5orf46 C9orf85 CA13 CA2 CA3 CA9 CADPS2 CALCOCO2 CALCRL CALM1 CALML3 CALML5 CAMK1D CAMK2D CAMK2N1 CAMP CAPG CAPN1 CAPN2 CAPNS1 CAPNS2 CAPS CARD14 CARD18 CARD9 CARHSP1 CASK CASP10 CASP4 CAST CASZ1 CAT CATSPERB CBLC CCDC120 CCDC126 CCDC14 CCDC159 CCDC160 CCDC186 CCDC192 CCDC57 CCDC71L CCDC9B CCL17 CCL20 CCL28 CCN6 CCND1 CCNDBP1 CCNI2 CCPG1 CCSER1 CCSER2 CD14 CD151 CD163L1 CD164 CD24 CD2AP CD44 CD46 CD55 CD58 CD82 CDC14A CDC37L1 CDC42 CDC42BPB CDC42EP1 CDC42EP5 CDC42SE1 CDH1 CDKN1A CDKN2B CEACAM1 CEACAM6 CEBPA CEBPB CEBPD CERS3 CERS4 CES4A CFAP126 CFAP65 CFAP68 CFAP70 CFD CFI CFLAR CFTR CGN CGNL1 CHADL CHCHD10 CHDH CHI3L2 CHIC2 CHKA CHMP2A CHMP3 CHMP4A CHMP4B CHMP4C CHP1 CHP2 CHPT1 CHST6 CHST9 CIB1 CIDEA CIMAP1B CINP CISD3 CITED2 CITED4 CLASRP CLCA2 CLCA4 CLCN3 CLDN1 CLDN3 CLDN4 CLDN7 CLDN8 CLDND2 CLEC2B CLIC3 CLIC6 CLINT1 CLIP1 CLPSL1 CLPSL2 CLSTN3 CLUH CMAS CMPK1 CMTM7 CMYA5 CNFN CNGA1 CNKSR3 COA8 COBL COBLL1 COL21A1 COMMD7 COMT COMTD1 COPS2 COQ4 CORO1C COX14 COX4I1 COX5A COX5B COX6B1 COX7A1 COX7B COX7C COXFA4L2 COXFA4L3 CP CPAMD8 CPD CPEB3 CPNE3 CPNE5 CPTP CRACDL CRACR2A CRACR2B CREB3L2 CREB5 CREG1 CRIP1 CRIP2 CRYAB CRYBG3 CSN3 CSRNP1 CSRNP3 CST3 CST6 CSTB CTHRC1 CTNNBIP1 CTNND1 CTSC CTSD CTSS CTTN CUTA CX3CL1 CXCL1 CXCL16 CXCL17 CXCL2 CXCL3 CXCL6 CXCL8 CXCR2 CYB561 CYB5A CYB5R2 CYBA CYC1 CYLD CYP2F1 CYP4B1 CYP4F22 DAAM1 DAG1 DAP3 DAPK2 DAPP1 DBI DBNDD1 DCBLD1 DCHS2 DCPS DCXR DDB1 DDI2 DDIT4 DDRGK1 DDT DEAF1 DEFB1 DEGS2 DENND11 DENND1B DEPP1 DEPTOR DESI1 DGAT2 DHCR24 DHRS1 DHRS12 DHRS2 DHX32 DIAPH2 DIPK2A DLGAP4 DMAC1 DMBT1 DMD DMKN DNAAF1 DNAI3 DNAJB12 DNAJC1 DNAJC21 DNAJC4 DNASE1L3 DNASE2B DNER DOCK9 DOP1A DOP1B DPP7 DPYSL3 DSC2 DSC3 DSG1 DSP DSTN DTNA DTNB DTX2 DTX4 DUSP1 DUSP10 DUSP2 DUSP22 DUSP8 DYNLT1 DYNLT3 EBPL ECH1 ECHDC3 EDA EDDM13 EDF1 EDN1 EEA1 EEF1A1 EEF2 EEIG1 EEIG2 EFNA1 EFNA5 EFNB2 EFR3A EGFR EGR2 EGR3 EHBP1 EHF EI24 EIF2A EIF2D EIF2S3 EIF3D EIF3E EIF3F EIF3H EIF3J EIF3K EIF3L EIF3M EIF4A2 EIF4B EIF4EBP1 EIF5B ELAPOR1 ELF1 ELF2 ELF3 ELF5 ELK4 ELMO3 ELMOD3 ELN ELOVL1 EML4 EMP1 ENAH ENPP2 ENPP3 ENSA EPB41L4A EPB41L4B EPHX2 EPHX3 EPN3 ERBB2 ERBB3 ERGIC3 ERN1 ERO1A ERP27 ERP29 ERV3-1 ESM1 ESPN ESRP2 ESRRA ETFB ETFRF1 ETHE1 ETV6 EVPL EXD3 EXOC1 EXOSC4 EYA2 EZR F11R F2R FAAH2 FABP6 FADS6 FAM110A FAM114A1 FAM120B FAM124A FAM135A FAM174B FAM174C FAM219B FAM221B FAM229A FAM241A FAM3B FAM3D FAM43A FANCD2OS FANK1 FARP1 FASN FAU FAXDC2 FBLN7 FBP1 FBXL16 FBXO3 FBXO34 FBXW11 FBXW5 FETUB FGD3 FGFR3 FGGY FHIT FIS1 FKBP1A FLNB FMO2 FMO5 FNBP1L FNIP2 FNTA FOLH1 FOS FOSL2 FOXC1 FOXE1 FOXI1 FOXN1 FOXO1 FOXO3 FOXQ1 FRAT2 FRK FRMPD3 FTH1 FUCA2 FURIN FUT2 FUT3 FXYD3 FXYD5 FZD3 G6PD GABARAPL1 GABRB2 GABRE GABRP GAL GALK1 GALNT12 GALNT6 GAREM1 GARIN4 GAS2L1 GAS7 GATA3 GATM GBP2 GBP3 GCC2 GCNT3 GCNT4 GDF15 GDF5 GDPD1 GDPD5 GFER GFRA3 GFUS GGCT GGT6 GID8 GIPC1 GJB3 GJC3 GK GK5 GLIS3 GLRX GLTP GM2A GMDS GNA15 GNAS GNG5 GNL3 GNPTAB GOT1 GPAT2 GPI GPR146 GPR157 GPR160 GPR39 GPR87 GPRC5A GPX3 GPX4 GRB7 GRHL1 GRIA2 GRK2 GRN GSDMA GSDMC GSE1 GSTK1 GUCY1A1 GUCY1B1 GULP1 GXYLT2 GYG1 H1-2 H2AC25 H2AC6 H2AC8 H2AJ H2BC18 H2BC21 H2BC5 H3-3B H4C5 HADHA HCAR2 HCAR3 HDAC10 HDDC3 HDHD3 HDLBP HEBP1 HEBP2 HECTD1 HERC4 HERC6 HERPUD1 HES1 HES2 HES4 HHAT HIGD2A HINT3 HIP1R HIPK2 HK1 HLA-B HLA-C HLA-E HM13 HMGA1 HNMT HOMER2 HOPX HRK HSBP1L1 HSD11B2 HSD17B1 HSD17B2 HSD17B8 HSH2D HSPA4L HTATIP2 HTN1 HYCC2 ICA1 ICAM3 ICOSLG ID1 ID2 ID3 IDH1 IER2 IER5L IFFO2 IFI35 IFI44L IFI6 IFNGR1 IFT172 IGBP1 IGF2BP3 IGHMBP2 IKBKE IKZF2 IKZF3 IL17RC IL19 IL1R1 IL1RN IL20RA IL32 IL34 IL36R IL4R IL6R IMPDH2 INAFM2 INHBB INPP5J INSR IPMK IQANK1 IQCK IQGAP2 IQSEC2 IRF2 IRF2BP2 IRF5 IRX3 ISG15 ISOC2 ISYNA1 ITGB8 ITPRID2 ITPRIPL1 ITSN2 JARID2 JDP2 JMJD1C JMJD4 JTB JUND JUP KBTBD3 KCNAB1 KCNB1 KCNJ15 KCNK1 KCNK6 KCNMA1 KCNN4 KDM5B KIAA1549 KIAA1671 KIAA2013 KIDINS220 KIF1B KIF1C KIT KLF10 KLF6 KLF9 KLHDC7B KLHDC8B KLHL24 KLK10 KLK11 KLK5 KLK6 KLK7 KLK8 KLRG2 KMT2C KNOP1 KRT10 KRT16 KRT18 KRT19 KRT23 KRT6B KRT6C KRT7 KRT75 KRT78 KRT79 KRT8 KRT80 KRT81 KRTAP2-3 KRTCAP3 KRTDAP LACC1 LAMB2 LAMTOR2 LAP3 LARP1 LARS1 LBH LCN2 LDAF1 LDAH LEMD1 LENG8 LENG9 LGALS3 LGALS3BP LGALS7 LGALS7B LHFPL2 LIMCH1 LIMK1 LIPH LITAF LLGL2 LMBRD1 LMCD1 LMTK3 LNPK LNX1 LPO LRATD1 LRATD2 LRG1 LRIG3 LRP10 LRP11 LRRC1 LRRC26 LRRC75A LRRC8B LRRC8E LRRFIP1 LRRFIP2 LRRK2 LSM11 LSM6 LTBR LTF LURAP1L LXN LYN LYPD3 LYPLA1 LYSMD2 MAB21L3 MACC1 MAFF MAFK MAGIX MAMDC2 MAML3 MANBA MANSC1 MAOA MAP1LC3B MAP2K3 MAP3K1 MAP4 MAPKAPK3 MAPT MARCKS MARCKSL1 MARK2 MAST4 MAX MB MBP MBTD1 MC5R MCCC1 MCEE MCF2L MCL1 MCOLN3 MCRIP2 MDH2 MEAF6 MEIS2 MESP2 METAP2 METRN METRNL METTL25 MFGE8 MFN1 MFSD1 MFSD6 MFSD6L MGLL MGP MGST1 MGST2 MIA MIA2 MICOS13 MID1IP1 MIMS2 MINDY1 MIOS MKNK2 MKRN2OS MLIP MLPH MMEL1 MMP24OS MMP7 MOGAT2 MOSPD2 MPC1 MPG MPHOSPH6 MPHOSPH8 MPST MPV17L MPZL3 MR1 MRPL12 MRPL21 MRPL23 MRPL36 MRPL54 MRPS12 MRPS33 MRPS34 MRPS35 MRRF MSMB MTHFD2L MTIF2 MTIF3 MTMR12 MTSS1 MTUS1 MUC1 MUC15 MUC16 MUC4 MUC5AC MUC5B MUC7 MXI1 MYBPC1 MYC MYD88 MYEOV MYH9 MYL5 MYO5B MYO5C MYZAP N4BP1 N4BP2L2 NAA10 NAAA NAALADL2 NACA NADK NADSYN1 NAGK NAMPT NBDY NBEAL1 NCALD NCCRP1 NCMAP NCOA3 NCOA4 NCOA7 NDRG1 NDRG2 NDUFA1 NDUFA10 NDUFB5 NDUFS6 NDUFS7 NDUFV1 NDUFV3 NEBL NECAB3 NECTIN4 NEIL1 NET1 NEURL3 NFATC2 NFATC3 NFE2L3 NFIA NFKBIA NFKBIZ NGEF NHERF1 NHERF2 NHSL3 NIBAN1 NIBAN2 NIPAL2 NIPAL4 NIPBL NME2 NME3 NMI NOA1 NOB1 NOD2 NOL4L NOP53 NOS1AP NOTCH2 NOTCH3 NOXA1 NPDC1 NPW NPY1R NR1H3 NR2F6 NR3C1 NRBF2 NSA2 NT5C2 NTAN1 NTN4 NUDT22 NUDT7 NUDT8 NUFIP2 NUPR1 NUS1 NWD1 NXPH4 NYNRIN OAS2 OAT OAZ3 OCIAD2 OCLN ODAM ODF2L OGFRL1 OGT OLA1 OLAH OLFM4 OPRPN OR7A5 ORAI1 OSBPL1A OSBPL2 OSTF1 OVOL1 OXA1L OXLD1 P2RY2 P4HB PABPC1 PAK3 PAK4 PALMD PAM PANK3 PARD6B PARP10 PARP14 PARP3 PARP4 PARVA PAXX PCBD1 PCBP4 PCDH1 PCDH8 PCMTD1 PDCD4 PDE3B PDE4B PDHA1 PDK4 PDP1 PDZK1IP1 PEDS1 PEF1 PELI2 PEPD PER1 PERM1 PERP PEX11A PEX13 PF4V1 PGAP4 PGBD5 PGCKA1 PGD PGLS PGM2 PGPEP1 PHEX PHF10 PHF11 PHLDA2 PIGR PIK3AP1 PIK3C2G PIK3IP1 PIK3R1 PIM3 PINK1 PIP PIP5K1B PITX1 PJA2 PKIA PKP2 PLA2G4F PLA2R1 PLAAT3 PLAAT4 PLAG1 PLAUR PLCB1 PLCB4 PLCD1 PLCG2 PLD1 PLEKHA6 PLEKHA7 PLEKHB1 PLEKHG6 PLEKHH3 PLEKHN1 PLEKHS1 PLLP PLPP2 PLSCR1 PLXDC2 PLXNA3 PLXNB2 PNLIPRP3 PNPLA2 PNPLA7 PNRC1 PODXL POLD4 POLR2I POLR2J3 PON3 POU2AF3 POU2F3 POU5F1B PPA1 PPARGC1A PPARGC1B PPCS PPDPF PPFIBP2 PPIC PPM1B PPM1K PPM1L PPP1CB PPP1R14B PPP1R16A PPP1R3B PPP1R3D PPP2R3A PPP2R5A PRELID3B PRICKLE1 PRICKLE2 PRKAA2 PRKAR2B PRLR PRMT2IP PROM2 PROS1 PRPSAP1 PRR13 PRR27 PRRG4 PRSS16 PRSS27 PRSS8 PSCA PSD4 PSMB8 PSMD7 PSME4 PSMG2 PSORS1C1 PTCHD1 PTGER1 PTGER3 PTGES PTK6 PTPN18 PTPRF PTRHD1 PTTG1IP PUS10 PXK PXMP4 PYCARD PYURF R3HDM2 R3HDM4 RAB11FIP1 RAB13 RAB15 RAB17 RAB25 RAB27B RAB29 RAB38 RAB3D RAB40B RAB40C RAB4A RAB5A RAB9A RABGAP1L RACK1 RAD51B RAET1L RAI14 RALB RALGAPA2 RAMAC RAP1A RAP1GAP RAP1GDS1 RAP2B RAPH1 RARRES1 RASA3 RASA4 RASD1 RASEF RASGEF1B RASSF10 RASSF4 RASSF5 RASSF6 RASSF7 RBBP8NL RBM47 RBMS1 RCAN3 RDH12 REEP3 REEP5 REEP6 REL RELCH REPIN1 REPS2 RERG REX1BD REXO2 RGL2 RGMA RGS10 RHBDF1 RHBDL2 RHCG RHOC RHOU RHOV RHPN2 RIGI RILP RIMS2 RIN1 RINL RIOK3 RIOX2 RIPK2 RIPK3 RNASET2 RNF128 RNF130 RNF152 RNF183 RNF186 RNF19A RNF207 RNF208 RNF213 RNF223 RNF24 RNF7 RNPC3 RNPEPL1 ROPN1 ROPN1B RORC RRAGD RRP1 RSAD2 RSL1D1 RSRP1 RTN3 RTN4RL1 RTP4 RUFY3 RXRA S100A1 S100A11 S100A16 S100A2 S100A6 S100A7 S100A8 S100A9 S100P SAA2 SAMD10 SAMD13 SAMHD1 SATB1 SBF2 SBSN SCARB1 SCD SCGB3A1 SCNN1A SCP2 SDC4 SDHD SDR16C5 SDSL SEC11C SEC31B SECTM1 SELENOP SEMA4B SERF2 SERINC2 SERP1 SERPINA3 SERPINB1 SERTAD4 SESN1 SESTD1 SETD7 SETD9 SFRP1 SFXN3 SFXN4 SGMS1 SGMS2 SGSH SGSM2 SGSM3 SH2D3A SH3BGRL SH3BGRL2 SH3BGRL3 SH3BP4 SH3GLB1 SH3RF1 SH3YL1 SHANK2 SHC4 SHMT2 SHTN1 SIAE SIL1 SIPA1L1 SIRT5 SLC12A7 SLC12A8 SLC13A2 SLC15A2 SLC16A11 SLC16A3 SLC16A5 SLC17A5 SLC23A1 SLC25A23 SLC25A35 SLC25A37 SLC25A43 SLC25A6 SLC26A2 SLC28A3 SLC29A2 SLC2A10 SLC31A1 SLC33A2 SLC34A2 SLC35E1 SLC35F2 SLC38A1 SLC38A2 SLC39A2 SLC39A4 SLC39A8 SLC43A2 SLC44A3 SLC46A3 SLC4A11 SLC4A4 SLC5A1 SLC5A6 SLC67A1 SLC6A14 SLC6A4 SLC75A1 SLC9A1 SLC9A7 SLCO4C1 SLFN5 SLITRK6 SLPI SLX9 SMAP1 SMCO4 SMDT1 SMIM1 SMIM13 SMIM22 SMPD2 SMPDL3A SMPDL3B SNORC SNX3 SNX31 SNX7 SOAT1 SOD2 SORL1 SOS2 SOX10 SOX11 SOX13 SOX7 SOX9 SP100 SP140L SPAG4 SPARCL1 SPATA13 SPATA18 SPATA6L SPATS2L SPDEF SPG11 SPINK5 SPINT1 SPIRE1 SPNS2 SPON2 SPOPL SPR SPRING1 SPTLC2 SQOR SQSTM1 SRCIN1 SRD5A3 SREBF1 SRPK1 SRPRA SRPRB SRRM2 SRSF8 SSH3 SSR4 ST3GAL1 ST3GAL4 ST6GALNAC1 ST6GALNAC4 ST8SIA1 STAMBPL1 STAP2 STAT3 STAT6 STATH STEAP3 STEAP4 STK17B STK40 STMND1 STRBP STRN STX12 STX19 STX3 STXBP3 STYK1 SUCLG1 SUCLG2 SUDS3 SULF2 SUSD4 SV2C SVIL SVOPL SYBU SYCE1L SYDE2 SYNE4 SYNGR1 SYNJ2 SYTL1 SYTL3 SYTL4 TACSTD2 TAF1D TAGLN2 TALDO1 TANC2 TANK TAPBP TAPBPL TARBP1 TAS2R31 TBC1D22B TBC1D24 TBC1D4 TBC1D8 TBX3 TC2N TCAF2 TCEA3 TCF25 TCIM TCN1 TCTA TECPR2 TEN1 TENT5A TEX264 TFCP2L1 TGFB2 TGM5 THAP4 THEM6 THEMIS2 TIMM13 TIMM9 TIMP4 TIRAP TJP1 TJP3 TKT TLCD1 TLE4 TLR1 TLR2 TLR3 TLR5 TLR6 TM4SF1 TM9SF2 TMBIM6 TMC4 TMC5 TMCC1 TMCO4 TMED10 TMED3 TMED5 TMEM102 TMEM123 TMEM135 TMEM141 TMEM145 TMEM150A TMEM154 TMEM179B TMEM210 TMEM213 TMEM219 TMEM223 TMEM256 TMEM270 TMEM38A TMEM40 TMEM41A TMEM45A TMEM50A TMEM54 TMEM61 TMEM63A TMEM71 TMEM79 TMEM87A TMEM91 TMEM9B TMF1 TMOD3 TMPRSS11E TMPRSS13 TMPRSS2 TMSB4X TMT1A TMUB1 TNFAIP2 TNFAIP3 TNFAIP8 TNFRSF12A TNFRSF14 TNFRSF21 TNFSF10 TNFSF11 TNIP1 TNK1 TOB1 TOM1 TOM1L2 TOMM20 TOMM7 TOP1MT TOP6BL TP53I11 TP53I3 TPD52L1 TPM1 TPRN TPT1 TRAK1 TRHDE TRIB1 TRIL TRIM14 TRIM17 TRIM2 TRIM22 TRIM29 TRIM35 TRIM38 TRIM4 TRIM47 TRIM6 TRIP6 TSC22D2 TSC22D4 TSGA10IP TSHZ2 TSLIG3C TSPAN13 TSPAN15 TSPAN33 TSPO TTC22 TTLL4 TTYH1 TWF2 TXN TXN2 TXNIP TYMP UBA52 UBA7 UBAC2 UBALD2 UBC UBE2E1 UBE2E2 UBE2H UBE2J1 UBE2L6 UBXN1 UCHL3 UFC1 ULK3 UNC13D UNC93B1 UPK3BL1 UQCC2 UQCRB UQCRC2 UQCRFS1 UQCRH USP2 USP53 USP54 VAMP8 VAT1 VEGFC VGLL1 VMP1 VNN1 VPS13C VPS28 VSIG10L2 VSIG2 VTCN1 VWA5A WASL WBP2 WDR27 WDR31 WDR77 WDR82 WEE1 WFDC2 WIPI1 WWP2 XAF1 XBP1 XDH XPNPEP1 XYLB YARS2 YBX3 YPEL2 YPEL3 YPEL5 YWHAQ ZBTB20 ZBTB38 ZBTB44 ZBTB7B ZBTB7C ZC3H12A ZC3H8 ZDHHC24 ZDHHC5 ZFAND5 ZFC3H1 ZFHX2 ZFP36 ZFP36L1 ZFYVE28 ZG16B ZMIZ1 ZMIZ2 ZNF117 ZNF138 ZNF226 ZNF254 ZNF277 ZNF33B ZNF433 ZNF436 ZNF485 ZNF493 ZNF524 ZNF552 ZNF581 ZNF593 ZNF626 ZNF652 ZNF708 ZNF737 ZNF750 ZNF780A ZNF782 ZNF91
